Paper: PMC9795363 (part 1 of 2)
Source: Rummagene, which extracts columns of genes from supplementary tables. Genes are given as human symbols even where the study used another organism, and not in the table's order.

Column: mmc2.xlsx-Table_S4-AP_n
Caption: rank-sum test, p values were then adjusted for multiple testing using the Benjamini-Hochberg method (**Table S2**)  Table S2. Top 500 differentially expressed genes in each cell type in vitro, related to STAR Methods
Genes (498): DNPH1, MCM2, RPL10A, SRSF7, CCNB1IP1, CD81, HSPD1, LRP2, RPA2, RPL22L1, HMGN2, RPL30, XPO1, POLR3K, PIMREG, MT-CO1, PTBP1, TCF7L2, MT-ND1, CDCA4, SDC2, TMPO, HNRNPU, BARD1, TRIM24, EIF4EBP1, NES, EIF3A, TYMS, MT-ND6, RUVBL1, PABPC1, SSB, PDIA3, CENPU, PTGES3, RGMA, SMC4, RFC2, PALLD, CCDC160, BRCA1, TMA16, TUBA1B, HSPB1, SMC3, SFRP1, PRTG, GNG5, PDIA4, CCDC34, NUDCD2, RPLP1, EEF1B2, FGFR1, MIS18BP1, PAICS, RPL27, CTNNAL1, USP1, PRELID1, QKI, MAD2L1, PTX3, LARS1, SOX21, HES5, STXBP6, TPM2, PCNA, MRPL3, SEPTIN10, MRPL12, DHFR, ANP32B, SRSF2, ECI2, RAI14, XBP1, CMSS1, GINS4, PLP1, MIS18A, DKC1, AIF1L, EBPL, RPS10, MTHFD2, TCF7L1, SOX2, XRCC6, LHX2, RFC1, ALYREF, UBE2T, HSP90AA1, HADH, DDX46, CKS2, FZD2, GGCT, OSTC, OSBPL1A, PHGDH, SAE1, RPS9, CALR, TIMCC, DYNC2I2, HDGF, PPIG, ZWINT, SEPTIN11, DCTPP1, EEF1E1, SFRP2, RPL29, ID4, PDPN, METRN, GAPDH, SERPINH1, RPS2, RPL9, CHEK1, GTSE1, NAA50, SCD, RPS5, SLC1A5, MT-CO3, BTG3, CCNB1, RANBP1, DDIT4, HNRNPA3, FGFBP3, PRKDC, PPIA, PRSS23, DDX21, RAB13, HMGB1, CDK4, RPS23, ATP1B3, BCAT1, RPN2, SNRPF, HNRNPAB, MCM7, SLBP, APRT, IMPDH2, NSMCE4A, FDPS, ATAD2, SMC2, CALU, SLC3A2, ARL4C, DLK1, PBK, AURKB, EIF1AX, CAST, NEK6, EIF5A, RPSA, MGST1, EZR, YBX3, CDKN3, MCM4, DNAJC9, XRCC5, TIMM10, PPT1, CENPN, SNRPB, IFITM3, CHAF1A, PRDX4, SIVA1, FZD5, PTPRZ1, ODC1, TSPAN6, CDT1, NPM1, RPS7, NASP, CNBP, VRK1, PRDX6, SPARC, SMS, MDK, RFC4, EXOSC8, HSPA5, LAPTM4B, BIRC5, RPS8, ITGB3BP, HAT1, RAB34, MCM3, B2M, PFN1, SNRPD1, KIF20B, DLGAP5, UBE2C, ORC6, C1QBP, MCM5, GGH, GPX8, HMGB2, PTCD3, RPL26, PRDX1, ATRAID, ANXA5, RPA3, ASPM, GLI3, LSM4, RPS12, MAGOH, KTN1, CSE1L, CCNB2, CNN3, CENPF, DUT, SUPT16H, ANP32A, VIM, RPA1, RMI2, RPS3, SIGMAR1, GMNN, GPATCH4, IFT57, RPL35, CMTM6, FABP7, YBX1, FRZB, SNRPD3, JAG1, TPM1, CENPH, RPS14, FEN1, XRCC2, INTU, MCUB, HELLS, TMEM98, POLE3, DDAH1, ANP32E, HMGXB4, CYBA, MRPL23, RHOA, TMEM106C, PDIA6, PTTG1, SVIP, RPL7A, MKI67, NOP58, PSMG1, CLSPN, VEPH1, DNMT1, USP44, GPC3, NUCKS1, RAD51AP1, SNRPD2, PNN, RPL41, SOX9, TXNDC12, LSM6, NUF2, CD63, RPL36, ISYNA1, TECR, SOX3, RPS18, RPS19, GMPS, PPAT, NT5DC2, ANXA2, DTYMK, HEBP1, DEK, CENPV, HES1, OTX2, ALG8, RHOC, PRC1, RPL19, SERBP1, STOML2, IPO5, CENPK, RPS21, ABCE1, SMC1A, P4HB, RPL28, KNOP1, CCN1, COMMD4, RBBP7, MYCN, SET, AHCY, NENF, RPL32, CKAP2, KIF22, HNRNPF, TMEM47, KPNB1, CSRP2, G3BP1, TTYH1, CCN2, AKR1B1, ALDOA, FABP5, CLNS1A, MSH6, HSPE1, RPS3A, LIMCH1, RRM1, TPI1, CANX, GINS2, FBXO5, RPL13, COL2A1, CCNA2, LMNB1, RPL23A, TIMELESS, PKM, C21orf58, H2AZ1, SRSF9, CDK1, HMMR, SNRPE, COL11A1, MGME1, SHMT2, HNRNPA2B1, AGTRAP, LIN28A, RPL8, SNRPA1, NAE1, SNX5, CEP78, MND1, NPC2, SGO2, STK26, RPLP2, HSP90B1, TUBB4B, NUDT1, FANCI, SLC2A1, LIMS1, RPLP0, GLO1, MYBL2, ENO1, RPL18A, SNRPA, POLD3, IARS1, SEC11A, CENPW, H2AZ2, RACK1, MLEC, TPX2, IGF2BP1, TRIM28, EEF1D, CALD1, SLC16A1, ECI1, DCAF13, NUSAP1, PSAT1, LDHB, POLD2, MRPS26, RRM2, TJP1, BCL2L12, RPS15, ACAT2, MAGOHB, RAN, NOP56, HSP90AB1, IFITM2, ZFP36L1, CKS1B, PHPT1, MCM10, IGFBP2, GAMT, TOP2A, NAP1L1, SMCO4, NCAPG, SSR3, ELAVL1, PA2G4, COL4A2, LSM5, DBI, SHROOM3, MRTO4, PCLAF, NME1, TUBA1C, HMGA1, SALL2, CRB2, PARP1, LIX1, RPS16, CDC20, KDELR2, BANF1, HNRNPD, H2AX, LY6E, CCND1, RPL12, RNF130, RSL1D1, SUMO3, HMGA2, HNRNPM, RPS27A, HES4, RPS6, FBL, LITAF, TMX1, IFT25, NUCLEOLIN, FLNA, RNASEH2A, MRPL11, RIF1, HMGN3, UHRF1, SPART, DBF4, AMD1, SLC39A1, NME4, DPPA4, NIFK, RPS24, SRM, SRSF3, CENPM, TSPAN18, SSRP1, GSTP1, AKR7A2, ATIC, RCN1, MCM6, UQCC2, GCSH

Column: mmc2.xlsx-Table_S4-BP_n
Genes (443): GADD45G, RPL36A, ANAPC11, RPL18, HES6, RPS23, PFN1, LSM4, H2AZ2, EIF3E, RPL7A, NFIB, FBXW7, SLIRP, PFN2, UBL5, SNRPD1, CRIPT, PSMB2, NABP2, MRPL33, MAT2B, RSL24D1, ZEB2, BTF3, BDH2, LDHB, PAIP2, SH3BGRL, EIF3M, SUB1, MOSPD1, RPL15, OLIG2, RPLP2, CD24, TCF4, HMGB1, RPS25, TFDP2, TBCA, NME1, KXD1, MTHFD2L, NDUFA6, MEX3A, HNRNPK, SMOC1, MAGOH, RPL41, RPL38, MFNG, BCL7A, ATP5MJ, SOX11, NOP53, RPL39, NDUFC1, SNRPG, OTX2, OLA1, RACK1, H3-3A, ZBTB18, ZIC1, CDK4, RPL37A, DUSP10, ATP6V1G1, FEZF1, UQCRQ, HNRNPDL, ABRACL, HAT1, STK33, RANBP1, MRPL50, IGFBP2, PTRHD1, MAF1, RPS15, RPS2, HNRNPA1L3, GSX2, RPL27A, SOX2, SUMO1, BIRC5, COX17, PSMB5, UQCRB, EEF1D, CCT8, FRMD4B, MOB3B, HIGD2A, UBB, PHC2, NAP1L1, RPS29, TRAF4, GLO1, TMEM97, TUBA1B, TBPL1, RPL11, TOMM22, EEF1A1, ENY2, MED30, TRMT112, ATP5MG, RPS5, NNAT, SNRPD2, DGKB, RPS24, ACP1, HSPB1, SNRPA, SRRM4, COX6C, RPL26, RPL13, SLC6A8, ATP5MC2, RPL27, MAP1A, HMGA1, IDH2, SERP1, TIGD3, CSRP2, GSX1, OAZ1, SERPINF1, RPL36AL, DLL3, RPL37, RPL21, NDUFB9, MRPL42, NHP2, HELT, RPL10, CIRBP, ATP5ME, RPS18, CKS1B, TMSB4X, OSTC, CYYR1, TMA7, COX7A2, CENPV, PCBP2, EWSR1, ELAVL1, LMO1, CMTM3, NOS2, TPI1, RPS28, LSM5, SSR2, FEZF2, LSM6, COXFA4, EID1, TRIR, RPS27A, RPL10A, YTHDF2, PNRC1, CRB1, PPP1CC, H2AZ1, RPL34, RPL18A, SCAND1, H1-0, RPS21, RPS26, CDKN1C, PSMA2, RPL30, RPL14, RBM8A, SRI, MRPL51, POLR2F, APEX1, RGS16, RPL7, RBMX, HNRNPM, CCND2, H2AC25, MRPS21, RPS27, GLUL, RPS19, CHMP1B, SMS, RPLP0, GTF2A2, RPL36, CHD7, HMGN2, RPS16, MED28, RPS9, COMMD6, TMSB15A, POLR2K, RPS11, MPLKIP, YBX1, SNRPE, TCEAL9, C11orf58, RPL23, UQCRH, HINT1, ARLN, POMP, CCNG1, EFS, LTAP1, OLIG1, RPS12, RPS17, TLE1, NPM1, SRP14, STMN1, DLK1, FGD3, FBLN1, TMEM256, RAN, SH3BGRL3, C19orf53, TOX3, SERF2, MPST, RPL22, TMEM98, RPLP1, RCOR2, ASCL1, ERH, RPSA, NDUFB1, HIGD1A, MARCKSL1, EIF3L, UBE2N, CNBP, RPL4, ATP5MF, HMGB2, SINHCAF, RPL12, LSM2, LSM7, POLR2L, SUPT4H1, TIMM13, TMEM38B, COPS9, SUMO2, RPS20, CKS2, CIAO2A, SP9, ATP6V0E1, LSM8, RASD1, NONO, MMADHC, CNOT7, EIF3H, SHD, PTP4A1, PNCK, ELOC, CBX3, ZC3H12C, UQCRFS1, GAPDH, ID2, LZTS1, CCNG2, COX6B1, RPL32, DLL1, NDUFA3, PFDN4, HSPE1, OST4, CARHSP1, RPS15A, PSMB6, PRSS23, SRSF3, DLX2, BTG1, DDR1, GSE1, SRSF1, COX7A2L, PABPC1, BANF1, SNRPB, PIN4, FAM110A, FAU, GLCCI1, MPPED2, BEX3, SOX4, CHIC2, SNRPB2, ST18, CYCS, AKR1A1, TIMM8B, EIF4E, UBE2T, NOP10, HNRNPA1, PRMT8, TGIF1, RPS8, OS9, HMGB3, NPM3, NACA, RPL13A, PNRC2, TMEM123, ZFAND6, HNRNPC, MLLT11, ZIC4, DLX1, FUNDC2, SLC44A1, RPL31, HSBP1, UBE2I, SYF2, SF3B5, UQCR10, RPS4X, ZNF3, RPAIN, IGFBP3, SPRY1, UCP2, HMGN1, EIF4H, EIF3F, MRPL47, CDC25B, HNRNPA0, H3-3B, RPL23A, CDKN2C, INSM1, KLHDC8A, TAF7, BTF3L4, UBE2D3, NDUFS5, DIO3, UBXN1, PTTG1, RPL19, PTMA, RPL35A, RPS3, TAGLN3, UBA52, SMIM26, PCBP1, ROMO1, GABPB1, RPS10, RPS7, SNRPF, OAZ2, SRP9, PSMA4, COX7C, TAL2, MSI2, TEAD2, SEC61B, RPL28, NME4, NKAIN4, RPS14, RPL35, GDI2, HDIP1, RPL24, DNAJC19, ARK2C, KMT5C, GNG5, RPL5, MYT1, RPL8, PRR13, PET100, SNRPC, ADA, RPS3A, RPL3, RPL9, RPL17, SELENOH, RPS6, PRDX1, PCBP4, PCLAF, PLK3, RBPJ, RPL29, SEC61G, MDK, BTG2, RPS13, CKB, TMEM258, RPL6, SAP18, MIF, TOMM7, PCBD1, POLR1D

Column: mmc2.xlsx-Table_S4-Cx_n
Genes (479): PCMT1, ONECUT1, SOX4, ENC1, BTF3L4, CHGA, COX7A2L, LZTS1, FKBP1A, PLPPR3, NHLH1, CSNK1E, TCP10L, TBR1, CALM3, PNRC1, DDX5, COX17, NOVA2, SNRNP27, RPL31, CRIP2, REM2, RGMB, PLD3, ATP5MG, FRRS1L, FNDC5, IER2, KMT2E, CALCOCO1, DYNLRB1, SNAP25, NRXN1, DNAJB9, INSM2, SSR2, DYNLL1, LYPLA2, EIF1, SRRM3, TTC9B, ATP6V0E1, SNRPN, UBA1, DBN1, FAM177A1, RNF11, AK1, DACT3, JKAMP, FTL, EBF1, RBFOX2, DPYSL3, TBCA, SARAF, SLC44A3, CCDC167, SCG3, ACTG1, DYNC1I2, ISG15, STARD3NL, DYNLT1, SH3BGRL3, UNCX, ACAP3, GNB2, BEX1, DRAXIN, BRK1, NXPH4, LIMD2, CPE, ELAVL2, TMEM169, ARPC5, EOMES, PSTPIP1, COX6B1, FSCN1, SPON2, ARL8A, SCRT1, MXI1, SNCG, ELAVL4, ATP6V1F, NEUROD1, KIF5A, RPL15, MPP3, CBFA2T2, H2BC21, TUBB2B, CTNND2, SYP, GAP43, RNF187, STMN2, ST18, IP6K2, KIF5C, RAB3A, DPYSL2, PPP1R15A, COTL1, NDUFB11, CPLX2, WFIKKN1, H2AC25, SLC16A2, FAM241B, SCAND1, SCG5, UQCR11, PODXL2, COX5B, APLP1, VSX1, EEF2, RPL13A, ARK2C, GET1, KDM6B, RPL10, PFDN5, SLIT1, GLRX, PLPPR2, DAAM1, GNG2, RAB7A, LEMD1, EIF4A2, CNTN2, RERE, WBP2, NDRG4, WDR47, FLOT1, AKAP9, SERPINF1, TMEM59, NSG2, ONECUT2, LHX9, GNG3, PAK3, NRN1, RAB26, RUNX1T1, CHMP1B, NEUROD4, HAGH, LTAP1, PLXNA1, VAT1, BNIP3, PGM2L1, ZNF428, BASP1, EBF2, RUFY3, PLK3, ZFAND6, TFAP2A, CFAP298, CHRNA3, TSPAN3, COMMD6, COX6A1, NEFL, NDUFB8, CHD7, RAB6A, CLK1, SHF, YWHAG, GSE1, PCSK1N, LBH, ZC2HC1A, ZNF608, TUBB3, YWHAH, TTLL7, CKB, BRD3, CARD19, COX6C, CHST12, TSG101, GPC2, TUBB2A, LMBR1L, SUSD2, STMN3, MORF4L2, CALM2, RPL35A, PPP1R17, YWHAZ, SEPTIN4, NKAIN4, ARL4D, PHF21B, H1-0, NR2F2, RCN2, CDKN1C, TMEM158, TPD52, CIAO2B, TERF2IP, PARM1, COXFA4, SEZ6L2, OTP, UBXN1, NAV1, PARP6, ATP6V0B, UBALD2, COX7A2, IGFBPL1, OAZ2, CELF4, YPEL5, RTL8C, EIF4G2, MAPK8, GRINA, TMSB10, MFNG, SHISA5, SOX11, KDM5B, BTBD17, SVBP, DACH1, ARHGEF9, GREM2, PPP1R18, NPTX2, CHST8, TBCB, CXXC5, ADCYAP1, DENND1B, GABARAPL2, TPPP3, RNF24, FXYD6, DCX, PHLDA1, PCMTD2, DNER, TLCD3B, NNAT, PBX1, EFNA3, SERP2, KALRN, POU2F2, CYTH2, NEFM, VPS28, CRABP1, PSD3, TMEM35A, STMN1, NEUROG1, WSB1, PRDX5, KHDRBS3, ZNHIT1, MAP1LC3A, SCG2, ZNF706, MAP1B, MAP2, STXBP1, MAP6, CEP15, TRAPPC1, RGS16, ACTB, SLC17A6, KLHL24, GPM6A, DDAH2, KLHL35, KLF7, SYT5, DUSP1, LOXL1, SAT2, MAP1LC3B, CHGB, CD63, BAALC, ACTL6B, RBFOX3, UBB, MYT1, DMRTA1, RBP1, BEX2, COX7C, COX4I1, PSMA7, SYT4, SKP1, DCC, RORB, JPT1, ADGRG1, FEZF1, DNAJB6, RAB2A, BCL7A, NSG1, HPCA, DUOX1, ATP1A3, EBF3, ATP6V1G1, VAMP2, RPAIN, ATAT1, MAP4K4, NFASC, RCOR2, DDX24, CCNI, NUMBL, SRRM4, BEX4, LAPTM4A, CFL1, PCBP4, UBE2L6, FYN, CCDC112, STMP1, DDR1, MLLT11, OS9, KLC1, ELAVL3, ATCAY, CAMK2N1, PCSK2, PPP1R1A, RTN3, TUBB, SYT1, ABCA1, SRP14, DNAJC12, DLL3, NCAM1, LRFN1, SERPINI1, TRAF4, SERINC3, PRDX1, ANKS1B, EYA2, NDUFA5, CHD4, TAGLN3, H3-3B, HDAC2, GDAP1L1, SRGAP3, GNG8, ACSL4, EMX2, TMEM176A, DST, NOVA1, NREP, H3-3A, GRB2, MYL6, KLHDC8B, ATP6V0E2, CD24, RSPO3, LINGO1, ARL6IP5, RMC1, KIF1A, CELF3, FAM110A, OST4, PTTG1IP, TRIR, CRMP1, DCTN2, CADPS, SEC11C, EPS8L1, CD200, TMSB4X, WDR83OS, RUNDC3A, RALGDS, UBL5, RTN4, SNN, UBE2E3, MARCKSL1, MORF4L1, CCDC184, CAMKV, TSC22D3, CLDND1, NLRP1, TDG, CHN2, ATOSB, NCAN, MARCKS, CDKN2D, SSBP3, OCIAD2, TUBA1A, APBB1, DMRTA2, LHX5, OAZ1, KLHDC8A, OLFM1, NEUROG2, INA, CACNA2D1, SSR4, ADA2, STMN4, SUPT4H1, MIEN1, APC2, NECAB3, CITED2, CHMP5, MAP1A, LHX1, YIPF3, CXADR, UCHL1, TP53I11, TMTC4, RTN1, GDI1, PTMS, PPP1R14C, HNRNPA0, ATP6V1G2, INSM1, GADD45G, PRSS23, HES6, DUSP18, CUTA, SEC61B, TBPL1, NHLH2, SSTR2, YIPF4, CREG2, SERINC1, BLCAP, ING4, NICOL1, CIRBP

Column: mmc2.xlsx-Table_S4-D1-MSNs_n
Genes (486): DLX5, PARP6, SPINT2, PRDX5, SNRPN, KIF3C, DLGAP4, ETFB, EEF1A2, ZFHX4, PBX3, CALM2, TMEM59L, ZNF503, MARCHF6, DDAH2, BBLN, DMTN, OPTN, STXBP1, REEP1, FTL, ATP6V0E2, NSG1, ARMCX1, LCOR, RABAC1, TSC22D3, INA, MAPK6, ATCAY, FAM13C, SYP, NOS1AP, OCIAD2, ATP1A3, CDC42, ZNF821, MYL6B, VGF, NSG2, CRIP2, DSEL, KIFAP3, ATP6V1H, SRP14, AKR1C1, PRKACB, BEX1, BTG1, PAK3, TOP2B, PAFAH1B3, PAK2, ACTG1, DUSP8, STMN2, SBK1, NDUFB4, OLFM2, RAB1A, POU2F2, TMEM14A, MARCKS, PODXL2, SRRM4, PKIA, FAM229B, EIF1, EBF1, CAMK2N1, PRMT2, MEST, YWHAH, KMT2E, MAGED2, SEMA3C, BEX2, VCAN, LDOC1, GET1, ECEL1, TCEAL7, PHACTR3, TMEM167A, TCAF1, PPP2R2B, APLP1, ARID1B, SCN3B, CRMP1, DPYSL2, RNF5, PHYHIPL, ID4, TTC3, SRP9, CDKN2D, MT-ND5, GAD2, CMIP, RTN3, DLX2, JPH4, RAB2A, STX12, IP6K2, EIF4A2, TERF2IP, SYT5, SEC11C, CLTB, SSR4, PLXNA2, KIF21B, CIRBP, MAP1B, SARAF, MTSS1, PPDPF, TRIM2, CXADR, SCG5, DNAJB6, CPE, SCOC, ANKRD12, ATP6V1G2, CCDC184, RTN4, H2AC6, YWHAE, NUDT3, MYL6, MT-ND4L, STMN4, MAP6, ARID4A, MAPT, AP2B1, KIF21A, SENP7, LHX8, AKAP9, H3-3A, NLRP1, TAGLN3, KIF1B, DYNLT1, CXXC4, RUFY3, LY6H, MACF1, NDFIP1, NRXN3, EIF1B, MYL12B, NEDD4L, CCNI, APC, MEIS3, USP11, GABRB3, PBRM1, TUBB2A, STARD3NL, COPE, SNAP25, TULP4, SCN3A, CNTNAP2, SGIP1, PRKX, CLIP3, NTRK1, JUND, MYT1L, CNIH2, GNG2, NFASC, MAP2, CSRNP3, ATP5F1E, AKAP6, TAC1, PBX1, TMEM35A, NDN, TMEM132A, SPOCK1, LRATD1, EVL, NSD3, AUTS2, DPYSL3, ATRX, YWHAZ, MAP1LC3B, SEC62, NCAN, MORF4L2, RERE, DDX24, PPP1R15A, CALM3, PAFAH1B1, CD200, TUBB, LRRN3, NAP1L5, RAB33A, MEIS2, NPDC1, TRIM36, ROBO1, RPAIN, CEP170, FNBP1L, PGM2L1, DSTN, TLE4, PCBP4, ACTB, NALF1, GNB2, HAGH, CCDC28B, ATP6V0D1, GRID2, ATAT1, DTD1, DNM1, LINGO1, TTLL7, KIDINS220, CHGB, DCTN3, DYNLRB1, SEPTIN3, TLCD3B, SEPTIN6, GNAO1, MLLT11, PPP1R1A, POU3F2, CCDC112, RALYL, SVBP, RNF24, COA8, JPT1, SAT2, SMARCAD1, MORF4L1, GABARAPL2, CHD9, UBE2E3, BASP1, CHD3, PCSK1N, ISLR2, GDAP1L1, THSD7A, PSMA7, MARCKSL1, NNAT, TSPAN7, CSNK1E, CELF5, MAP1LC3A, TCEAL4, MPPED2, FXYD7, EIF4G2, SEPTIN7, L1CAM, TBCB, MGST3, MKRN1, CELF3, CD24, ATP6V0B, BLOC1S2, PPM1K, SERP2, DPF1, ATP6V0A1, RUNX1T1, ROGDI, CHN2, UBC, CLASP2, KIF5A, CDK5R1, NREP, SOX4, SOBP, BEX4, AFAP1, REEP2, GUK1, NOVA2, DNAJA1, MAP4, PEG10, IGLON5, PFDN2, PLPPR3, SOX11, KIF3A, SHOC2, TRAPPC1, MACO1, FGF14, PHF21B, STMN1, MAP4K4, NICOL1, BCL11A, MEAF6, RBFOX2, PRKAR2B, PTMS, DYNC1I2, SV2A, ARF4, TTC9B, RNF11, ANKRD46, BCL11B, AP2M1, DLX1, FAM241B, KIF5C, OAZ2, KLF7, PAK5, FAM89B, FXYD6, ZFHX3, APC2, KHDRBS3, RPS6KL1, ATP6V1G1, GRB2, SMARCE1, NDRG4, TMSB10, ARMCX3, ANK3, ATP5MK, DAAM1, ZNHIT1, DNER, AP1S1, NEFM, RBP1, GSK3B, ATP6V1F, KLC1, VPS28, CCDC90B, BMERB1, ARPC2, ACTL6B, SCG3, CADPS, ELAVL4, FEZ1, RCAN2, IDS, ZNF428, MAPRE3, DCX, RGS2, CNTN1, ISL1, ATL1, H3-3B, DBN1, MYT1, DCLK1, INAFM1, AAK1, TAOK3, SMARCC2, HIP1R, SAMD14, LBH, ZCCHC12, ARHGEF12, MAPK8, TMSB4X, ACTR10, UCHL1, COMMD3, GDAP1, RAB6A, DCC, NAP1L3, NEFL, GRIA2, SPTAN1, ZC2HC1A, TUBB2B, PCDH7, ASPHD1, TNRC6B, SMDT1, ENO2, TMTC4, GNG3, DDX5, PLPPR2, KIF1A, ANK2, BRK1, SMARCA4, DYNC1H1, TMEM59, PLD3, ATP6V1D, DLX6, RAB11B, TUT4, SH3BP5, GPM6A, VEZT, UQCR11, PTPRN, TSHZ2, CHMP5, SEZ6L2, GAP43, RUNDC3A, RTN1, NDUFA5, ELAVL3, TUBA1A, CTNNA2, DUSP4, SSBP2, COX7A2, GDI1, ARX, SYT1, SMIM18, RAB3A, TMX4, SPTBN1, TP53BP1, RTN2, GPC2, PNPLA8, SRRM3, NRP1, GSTA4, ATXN7L3B, CFL1, HP1BP3, VAMP2, H2BC21, CHGA, VAT1, PCMT1, ABAT, UBA1, FTH1, SERINC1, TUBB4A, NOVA1, G3BP2, RTL8C, NCAM1, YWHAQ, CELF4, TSPAN13, YWHAG, ARL6IP5, DST, JAKMIP2, SLC32A1, APP, XKR4, XPR1, NRXN1

Column: mmc2.xlsx-Table_S4-D2-MSNs_n
Genes (479): SCRT2, ATP5MK, CEP170, FBXL16, POU2F2, APLP1, AKR1C1, OCIAD2, NOS1AP, SCG5, COX6A1, ROGDI, JPT1, KLC1, MORF4L2, ZFHX3, NEFL, PLPPR1, SVBP, CCDC112, MGST3, ARPC2, JPH4, TMEFF2, CCDC28B, ISL1, CDKN2D, BTG1, LRRN3, SYP, TAC1, AMER2, PEG10, REEP1, DAAM1, ELAVL3, PSMA7, ATP6V1G2, PLXNA2, GAP43, CALM3, CHGA, DCX, TCEAL4, SAT2, PCLO, SNCA, SNRPN, NLRP1, RTN2, SOX4, SMIM29, TAOK3, SRRM3, NRXN2, AP1S1, DPYSL2, SCRT1, CRMP1, RUFY3, CNIH2, DDX5, FBXO44, DNER, CCDC184, NACAD, LRRC7, NTM, BEX4, KIF1A, RAB33A, SYT1, DNM3, NDN, NICOL1, CLIP3, GRIA1, NMNAT2, RTF1, SMIM18, LHX8, TUBB2B, AP2M1, RUNDC3A, UQCRQ, SCN2A, NBEA, MAPRE3, COX7A2, ETFB, CPLX2, CHD5, STMN4, UBC, BCL11B, CIRBP, KDM6B, TUBB, GPM6A, MORF4L1, ZIC3, THRA, ZFHX4, IFI27, CDK5R1, SP9, MAP2, PLD3, DPYSL3, SHH, SOBP, NDRG4, DOK4, ELOB, SNAP25, ANKS1B, TSPAN13, NDUFB11, PODXL2, SLITRK6, TLCD3B, NCAM1, DPF1, DDX24, PDE5A, LBH, RGS2, PPP1R15A, ATP5F1E, CLASP2, SGIP1, WLS, YWHAH, NFASC, COPE, GPR137C, ACTB, BRK1, ATAT1, FEZ1, MAGED2, AKAP9, DYNC1I2, PHLDA1, CLTB, PPP2R2B, CSRNP3, PAFAH1B3, ATP6V0A1, ELAVL4, DLX2, NPAS1, NR2F2, GAD1, AFAP1, EIF4G2, PFDN2, NR2F1, NEDD4L, CAMKV, RCAN2, TUBB2A, IP6K2, FGF14, DCC, DLG4, EEF1A2, TTC9B, LRATD1, CD200, SYT11, GSTA4, GABRB3, MAFB, NYAP1, FTH1, CAMK2N1, NRP1, VGF, MYL6, MPPED2, SRRM4, PHACTR1, DDAH2, PCDHGB6, NDUFB1, BCL11A, GNAO1, BLCAP, ZC2HC1A, SEC62, H2BC21, SLC32A1, TSPAN7, SCN3A, STX12, DIRAS3, ASPHD1, DMTN, ATP6V1F, CELF4, CHD3, SYN1, TRIM36, H3-3A, MEIS2, CACNG8, SERINC1, ATP1B1, HIP1R, AK1, REM2, RAB2A, ZNF428, SRP14, CDK5R2, NEFM, CSAD, ARX, FAIM2, COX6C, FAM89B, PRDX5, PARP6, COX5B, LRRC4C, CXADR, PRKCB, DLX1, RTN1, DLX5, SCG3, YWHAE, CCNI, PTPRN, RBP1, KIF3A, RERE, DYNLRB1, MYT1L, MAP6, CRIP2, BEX2, BASP1, PRMT2, FXYD6, C1QTNF4, TMEM59L, C2orf80, RAB6A, IRF9, CFL1, SVOP, RBFOX2, NALF1, KLF6, CPEB3, MEAF6, AAK1, SEC11C, NREP, SPINT2, DUSP8, GDI1, RNF24, MLLT11, COX6B1, MYT1, ARPP21, CELF5, MTSS1, POU3F4, USP11, TDG, NTRK1, ASXL3, CELF3, INA, RTN4, NPDC1, YWHAZ, TTLL7, SLC12A5, H2BC5, DYNLT1, MAP1B, H3-3B, NOL4, CHGB, WNT7A, MEIS3, ARHGEF12, VPS28, TRAPPC1, SBK1, BBLN, DCTN3, JAKMIP2, XKR4, NDUFA5, ANK3, GAD2, TMEM35A, COMMD6, ARL4D, NNAT, SCG2, NDFIP1, KIDINS220, GRB2, GRIA2, UQCR11, BEX1, RAB11B, PBX3, RPS6KL1, EIF4A2, MAP4, CPLX1, ARID4A, PPP2R5B, DUSP4, SH3BP5, INSM1, CDC42, TSHZ1, FAM13C, CADPS, LCOR, VAMP2, PLPPR2, MAPT, ATP6V0D1, PGM2L1, YWHAG, GNG2, RAC1, TUBA1A, PPDPF, HP1BP3, VASH2, SST, ZCCHC12, SERP2, OAZ2, LDOC1, IRF2BPL, TCEAL2, NAP1L3, NOVA2, PRKACB, ZNF821, TSHZ2, CADM3, EVL, COX7C, VWA5A, RTN3, SCN3B, DYNC1I1, MARCKS, PBX1, TLE5, STXBP1, KIFAP3, BTF3L4, EGR1, SSBP2, PHACTR3, VSTM2L, CPE, OLFM2, KIF5A, SON, IFI6, NRXN1, BEX3, DLX6, CTNNA2, ACTG1, GNG3, DYNC1H1, SLCO5A1, SYT5, TMSB4X, SEZ6L2, DCLK1, PCDH7, LINGO1, GABARAPL2, TRIR, OPTN, CACNB4, TTC3, RAPGEF5, PKIA, MVB12B, KIF3C, ATP1A3, MARCHF6, SLC8A1, TMOD2, MAP1LC3A, TUBB3, ISG15, DYNLL1, DNAJB6, CALCOCO1, CNTN1, LY6H, PAK5, KIF5C, UCHL1, STMN1, FNBP1L, ATCAY, PTMS, RAB3A, EDF1, L1CAM, ENO2, SOX11, YWHAQ, NSD3, ATP6V0E2, STMN2, NOVA1, PAK3, EIF1, RUNX1T1, LRRC24, GUK1, CALM2, ATP5MG, CAMK2B, GDAP1L1, RPAIN, TAGLN3, KLF7, PHF21B, TERF2IP, NSG2, CHL1, MARCKSL1, BEX5, TMSB10, SCAND1, GPC2, MEF2C, SMDT1, RBFOX1, KHDRBS3, ATP6V0B, SKP1, NCAN, KLHL35, NRXN3, SIX3, ATP6V1G1, PCSK1N, ACTL6B, TBCB, ABAT, DSTN, AKAP6, KIF21B, SEPTIN3, SAMD14, CD24, SARAF, C11orf96, MKRN1, ECEL1, TUBB4A, RALYL, CHN2, H2AC6, FXYD7, NSG1
